Paper: PMC8310593
Gene lists read by software from the paper's tables and supplementary files (Rummagene). Names were converted to human gene symbols, whatever the organism studied; row order is not kept.

Column: 12944_2021_Article_1486.nxml--Gene_type
Caption: was utilized to synthesize cDNA according to manufacturer’s instruction. The expressions of MST, MST2, LATS**1**  The primer sequences for RT-qPCRMSTMST2LATS1LATS2YAP1TAZTEAD1TEAD2TEAD3TEAD4GAPDH
Genes (9): GAPDH LATS1 LATS2 STK3 TEAD1 TEAD2 TEAD3 TEAD4 YAP1
